Source: Rummagene, which extracts columns of genes from supplementary tables. Genes are given as human symbols even where the study used another organism, and not in the table's order.

Genes (13): KMT2A MAPRE3 ITSN1 CTTN PRKCA QKI ITGB5 DYNC1H1 ITGB1 WASL REPS2 TTBK2 WWC1
Column: sj-pdf-1-aja-10.1177_15333175211046123.pdf-6-Degree

Genes (11): ITGB1 DYNC1H1 CEP152 ITSN1 TTBK2 MAPRE3 WASL ITGB5 PRKCA REPS2 CTTN
Column: sj-pdf-1-aja-10.1177_15333175211046123.pdf-6-MNC; sj-pdf-1-aja-10.1177_15333175211046123.pdf-6-DMNC

Genes (10): MBP PRKCA WASL MAPRE3 DYNC1H1 CTTN TTBK2 ITGB1 REPS2 ITSN1
Column: sj-pdf-1-aja-10.1177_15333175211046123.pdf-6-MCC

Genes (28): CHRM3 AKT2 MED31 ARMC8 B3GALNT1 MAPRE3 GIPC3 ITSN1 CCNY CCDC88A WNT2B ANKRD36 SNCA AMBRA1 ACSS3 FGF14 RREB1 NLGN4X CDH8 RGS12 RAPH1 GABRB3 KITLG DENND5B EPHA6 MBP CSRNP3 KAZN
Column: sj-pdf-1-aja-10.1177_15333175211046123.pdf-8-Gene_symbol

Genes (28): SLC3A1 ZNF709 CEP152 PRKCA EMX1 IKZF2 ARPP21 CADPS NRXN1 SLC17A7 GUCY1B1 NPAS3 GRIN1 HIF3A NUB1 BCAT1 SYN2 ATP2B2 KMT2A HNRNPM SEZ6L SYNPO2 CYGB GABRG2 RALGAPA2 UBE2QL1 EPB41L4B NFE2L2
Column: sj-pdf-1-aja-10.1177_15333175211046123.pdf-8-Gene_symbol_1

Genes (27): RHEB HIPK2 ICA1L PCDH7 LGALSL FRMPD4 TPM3 TMT1A TTBK2 SMARCA2 ANKRD50 MAGI1 BCAP29 SOBP PREPL DPP6 QKI MOCS2 DIRAS1 TUSC3 RPS6KA5 REPS2 CACNA1C WASL AHI1 KCNK10 PTPN5
Column: sj-pdf-1-aja-10.1177_15333175211046123.pdf-8-Gene_symbol_2

Genes (26): RAB1A ITGB1 TMED5 FRYL ZNF224 ANK2 DYNC1H1 LRRC8B RUNX1T1 UNC80 GREM2 AP1S1 CEBPZOS ST3GAL3 TMEM121B PXDC1 PLCB1 TLL2 DCAF8 GNAS PITHD1 ZNRF1 TNRC6C PCSK2 PRKG1 DNAL1
Column: sj-pdf-1-aja-10.1177_15333175211046123.pdf-8-Gene_symbol_3

Genes (27): ELFN2 DRC11 ZKSCAN8 LIMD1 MSI2 KIAA0513 SCN2B ADAM22 IL6ST AGK DLGAP1 WWC1 KCNQ5 FOXP2 PMP2 FABP3 PIEZO1 RHOJ CNOT6L ABHD12 CTTN COG1 CDK13 POU3F2 ZNF800 LATS2 SOX9
Column: sj-pdf-1-aja-10.1177_15333175211046123.pdf-8-Gene_symbol_4

Genes (26): DLL3 ITGB5 FMNL2 TIMM50 SLC22A23 TMEM178B NDUFA10 CDC42EP4 GART PPARA DOCK1 DOCK6 DCLK1 MACF1 ITGB8 SEC16B LMBRD2 CADM2 LRIG1 IGF2BP2 ANKH ARL10 UNC13C ST8SIA3 DKK3 ATP6V1H
Column: sj-pdf-1-aja-10.1177_15333175211046123.pdf-8-Gene_symbol_5

Genes (15): LRIG1 WASL SNCA PITHD1 HNRNPM DNAL1 SOBP ADAM22 MED31 MACF1 TMED5 LGALSL TMEM121B TPM3 CDC42EP4
Column: sj-pdf-1-aja-10.1177_15333175211046123.pdf-9-Gene_symbol

Genes (15): CNOT6L ITSN1 RHEB GUCY1B1 RGS12 CCDC88A BCAP29 NFE2L2 AMBRA1 DCAF8 SMARCA2 CDK13 RUNX1T1 CCNY ZNF224
Column: sj-pdf-1-aja-10.1177_15333175211046123.pdf-9-Gene_symbol_1

Genes (15): DPP6 TIMM50 TMT1A KMT2A IGF2BP2 LIMD1 CEP152 SLC3A1 RREB1 FRYL TTBK2 REPS2 GNAS ZNRF1 TNRC6C
Column: sj-pdf-1-aja-10.1177_15333175211046123.pdf-9-Gene_symbol_2

Genes (15): ARMC8 CEBPZOS CTTN LATS2 KIAA0513 NPAS3 MAPRE3 ANKRD36 KCNQ5 AGK PRKCA PLCB1 GART ANKH ITGB5
Column: sj-pdf-1-aja-10.1177_15333175211046123.pdf-9-Gene_symbol_3

Genes (15): KAZN QKI PIEZO1 WWC1 ABHD12 ZNF800 SLC22A23 HIPK2 ITGB1 IL6ST NDUFA10 DYNC1H1 PPARA MOCS2 MBP
Column: sj-pdf-1-aja-10.1177_15333175211046123.pdf-9-Gene_symbol_4

Paper: PMC10695082
